Gene lists read by software from the paper's tables and supplementary files (Rummagene). Names were converted to human gene symbols, whatever the organism studied; row order is not kept.

Genes (31): CYBA IFNGR1 RFXANK AIRE TTC7A IL12RB1 RAG2 STAT3 IL12B DCLRE1C SH2D1A AK2 NCF2 JAK3 TNFRSF13B ITGB2 IL10RA PIK3CD NLRP3 IL7R ELANE FOXP3 FASLG ADA XIAP IKBKG RAG1 PRF1 DOCK8 STAT1 NOD2
Column: Table_2.xlsx-Suppl_table_2-Gene
Caption: all causal mutations found in the corresponding genes of the 5 common IEI while **Supplementary Table 2**  Click here for additional data file

Paper: PMC9304939
